Source: Rummagene, which extracts columns of genes from supplementary tables. Genes are given as human symbols even where the study used another organism, and not in the table's order.

Genes (79): ARHGAP11A-SCG5, ARL17A, BPY2C, C21orf140, C4B, CCNYL1B, CFHR1, CFHR3, CNTNAP3C, CTAGE4, CTAGE8, CTRB2, DEFB109B, DEFB130B, FAM246C, FOXD4L4, GGTA1, GNG5B, GOLGA6L24, GOLGA6L25, GOLGA6L26, GSTT2B, GUCA1ANB-GUCA1A, H2BN1, HNRNPCL4, HRURF, ID1, KRTAP9-6, LOC122539214, LOC127898562, LOC127898563, LOC127903862, LOC128031832, LOC128031834, LOC128031835, LY6S, NPIPA9, OR2A42, OR2A7, OR4F29, OR4F3, OR4F5, OR4N4C, OR51A2, OR52P1, ORM1, PANO1, POLGARF, POTEB2, PRAMEF27, PTTG1IP2, PYDC5, RFPL4AL1, RGPD6, RIMBP3, RIMBP3B, RNF228, SIK1, SLX1A, SMIM46, SPATA31A5, SPDYE10, SPDYE11, SPDYE12, TARP, TBC1D3C, TBC1D3F, TBC1D3L, TMEM191B, TMEM276, TMEM276-ZFTRAF1, TP53TG3, TP53TG3E, TPRX2, UGT2B28, USP17L13, USP17L17, ZC3H11C, ZDHHC11B
Column: mmc5.xlsx-Sheet1-Table_S5_Exclusive_protein-coding_genes_shared_by_both_haplotypes_of_YAO

Genes (55): AMY1C, ARHGEF5, CCL3L3, CCL4L2, CT45A10, CT45A5, CT45A7, CT45A9, CT47A10, CT47A11, CT47A12, CT47A8, CTAGE4, CTAGE8, GAGE12B, GAGE12E, GAGE2A, GOLGA6L6, GOLGA6L9, GOLGA8G, GSTT4, HAPSTR2, HNRNPCL2, ID1, KIR2DL4, KIR3DL1, KIR3DL3, LOC127933115, LOC128031833, NBPF14, NOTCH2NLB, NPIPB5, OPN1MW3, OR2A1, OR2A7, OR4M2B, OR4N4, PCMTD2, POTEB, PRAMEF15, PRAMEF18, PRAMEF2, PRR20A, SPANXB1, SULT1A3, TAF11L6, TBC1D3, TBC1D3B, TBC1D3C, TBC1D3D, TBC1D3F, TBC1D3G, TBC1D3H, TBC1D3I, TP53TG3C
Column: mmc6.xlsx-Sheet1-Table_S6_Exclusive_protein-coding_genes_in_YAO_mat

Genes (53): AMY1C, ARHGEF5, CCL3L1, CCL4L2, CT45A10, CT45A5, CT45A7, CT45A9, CT47A10, CT47A11, CT47A12, CT47A8, CTAGE4, CTAGE8, GAGE12B, GAGE12E, GAGE2A, GAGE2E, GOLGA6L6, GOLGA6L9, GOLGA8G, GSTT4, HAPSTR2, HNRNPCL2, KIR2DL4, KIR3DL1, KIR3DL3, NBPF14, NOTCH2NLB, NPIPB5, OPN1MW3, OR2A1, OR2A7, OR4M2B, OR4N4, PCMTD2, POTEB, PRAMEF15, PRAMEF18, PRAMEF2, PRR20A, SPANXB1, SULT1A3, TAF11L6, TBC1D3, TBC1D3B, TBC1D3C, TBC1D3D, TBC1D3F, TBC1D3G, TBC1D3H, TBC1D3I, TP53TG3C
Column: mmc6.xlsx-Sheet1-Unnamed_4

Genes (25): ANKRD20A1, CLEC18B, CMTR2, FRG2, FRG2C, GOLGA6A, ID1, NBPF12, NPIPA3, OR11H12, OR4F16, OR4F17, PDPR, PRAMEF26, PRB1, PRR20B, RBMY1A1, RBMY1J, SPDYE13, TAF11L5, TBC1D3L, TP53TG3D, TPTE, TSPY4, WASHC1
Column: mmc7.xlsx-Sheet1-Table_S7_Exclusive_protein-coding_genes_in_YAO_pat

Genes (25): ANKRD20A1, CLEC18B, CMTR2, CYP2D7, FRG2, FRG2C, GOLGA6A, NBPF12, NPIPA3, OR11H12, OR4F16, OR4F17, PDPR, PRAMEF26, PRB1, PRR20B, RBMY1A1, RBMY1J, SPDYE13, TAF11L5, TBC1D3L, TP53TG3D, TPTE, TSPY4, WASHC1
Column: mmc7.xlsx-Sheet1-Unnamed_4

Paper: PMC11082261
